Paper: PMC12226359
Source: Rummagene, which extracts columns of genes from supplementary tables. Genes are given as human symbols even where the study used another organism, and not in the table's order.

Column: main.nxml-Table_2-Genes
Genes (12): ABRACL ARHGDIB CDH13 CFHR5 CKM DEFA1 ERAP2 HGFAC MB PPIA PTGDS UBB

Column: mmc2.xlsx-Sheet1-genes
Genes (388): A1BG A2M ABRACL ACAA2 ACAT1 ACTN1 ADAMTS13 ADGRF5 ADH1B ADH4 ADIPOQ AFM AGT AHSG ALB ALCAM ALDH1A1 ALDOA ALDOB ALDOC AMBP ANPEP ANXA1 ANXA3 AOC3 APCS APMAP APOA1 APOA2 APOA4 APOB APOC1 APOC2 APOC3 APOC4 APOD APOE APOF APOH APOL1 APOM ARG1 ARHGDIB ARR3 ATRN AZGP1 B2M BCHE BHMT BLVRB BST1 BTD C1QA C1QB C1QC C1R C1RL C1S C1orf56 C2 C3 C4A C4B C4BPA C4BPB C5 C6 C7 C8A C8B C8G C9 CA1 CA2 CACNA2D1 CALML5 CALR CAMP CAP1 CAVIN2 CCDC126 CD109 CD14 CD163 CD44 CD5L CDC42 CDH1 CDH13 CDH5 CES1 CETP CFB CFD CFH CFHR1 CFHR2 CFHR4 CFHR5 CFI CFL1 CFP CHGA CHL1 CKM CLEC3B CLIC1 CLU CNDP1 COG4 COLEC10 COLEC11 COMP CORO1A CP CPB2 CPN1 CPN2 CPS1 CRISP3 CRP CRTAC1 CSF1R CTBS CTSD DBH DCD DLEC1 DPP4 DSG1 DSG2 DSP ECM1 EFEMP1 ENO1 ERAP2 ERN1 F10 F11 F12 F13A1 F13B F2 F5 F7 F9 FAH FBLN1 FCGBP FCGR3B FCN2 FCN3 FEN1 FERMT3 FETUB FGA FGB FGFBP2 FGG FGL1 FHL1 FLNA FLT4 FN1 FRMPD1 FUCA1 FUCA2 GAPDH GC GDI2 GGH GLIPR2 GOT2 GP1BA GPI GPLD1 GPX3 GRN GSN GSTO1 H4C1 HABP2 HBA1 HBB HBD HBE1 HBG1 HEG1 HGFAC HP HPD HPR HPX HRG HRNR HSP90B1 HSPA5 HSPA8 HSPG2 ICAM1 ICAM2 IGF2 IGFALS IGFBP2 IGFBP3 IGLL1 IGLL5 IL1RAP INHBC ITGA2B ITGB3 ITIH1 ITIH2 ITIH3 ITIH4 ITLN1 JCHAIN JUP KLKB1 KNG1 KRT1 KRT10 KRT14 KRT16 KRT17 KRT2 KRT5 KRT6A KRT77 KRT78 KRT9 LAMP2 LBP LCAT LCP1 LGALS3BP LGALS7 LIPC LOC102724971 LPA LRG1 LRP1 LTA4H LTF LUM LYVE1 LYZ MAN1A1 MAN2A1 MASP1 MASP2 MB MBL2 MCAM MDK MINPP1 MMP2 MMP9 MMRN1 MMRN2 MPO MRC1 MSN MST1 MYH9 MYL6 NAGLU NAP1L1 NOTCH3 NPC2 NRP1 OAF OGN OLFM1 ORM1 ORM2 OSTF1 P4HB PARK7 PCSK9 PCYOX1 PDLIM1 PEPD PF4 PFN1 PGAM1 PGK1 PGLYRP2 PI16 PIGR PLA2G7 PLEK PLG PLTP PLXDC2 PLXNB1 PNP PON1 PON3 POSTN PPIA PRDX1 PRDX2 PRDX5 PRDX6 PRG2 PRG4 PROC PROCR PROS1 PROZ PTGDS PTPRG PTPRJ PVR PZP RAB27B RAP1B RBP4 REG1A ROBO4 S100A11 S100A7 S100A8 S100A9 SAA1 SAA2 SAA4 SELENBP1 SELENOP SELL SERPINA1 SERPINA10 SERPINA11 SERPINA3 SERPINA4 SERPINA5 SERPINA6 SERPINA7 SERPINB1 SERPINC1 SERPIND1 SERPINF1 SERPINF2 SERPING1 SH3BGRL3 SHBG SLC4A1 SMOC1 SOD2 SOD3 SPARC SPARCL1 SPP2 SRGN TAGLN2 TALDO1 TF TFPI TFRC TGFBI THBS1 THBS4 TKFC TKT TLN1 TMSB4X TNXB TPI1 TTN TTR TUBA4A TUBB TUBB1 TXN UGP2 VASN VCAM1 VCL VIM VNN1 VTN VWF WDR1 YWHAE YWHAQ YWHAZ ZYX
